Gene lists read by software from the paper's tables and supplementary files (Rummagene). Names were converted to human gene symbols, whatever the organism studied; row order is not kept.

Genes (233): ABCC3, ABHD16A, ABI3BP, ACE, ACOT6, ADAP1, ADCY4, ADGRF5, AGAP5, AIF1L, ALDH1A1, ALDH1B1, AMH, AMPD1, ANKDD1B, ANKRD24, ANKRD36C, APLN, ARG2, ARHGAP19, ARHGAP4, ARID4A, ARL17B, BICRA, BIRC3, BOLA2B, BPGM, BTLA, C17orf114, C4B, CA8, CABLES1, CALHM1, CAMSAP3, CAPZA1, CARD9, CATSPER3, CBS, CCL20, CD34, CEACAM19, CENPE, CGNL1, CHRM2, CHST1, CLCNKB, CLDN11, CLMN, CLN6, CWC22, CXCR4, DBP, DCAKD, DCN, DEPP1, DHCR24, DHCR7, DHFR, DLX3, DNHD1, DST, DUSP2, DYNC2H1, EFCAB6, EIF2S3B, EIF5AL1, EMP2, ERBB4, ERG28, ETV7, EVI2A, EXOC3L2, F11R, F2RL3, FABP4, FADS2, FAM133B, FAM86B2, FBLN5, FBXO2, FGF2, FSCN1, FTCD, GABBR1, GCKR, GNA14, GNPDA1, GOLGA6L9, GPHRB, GPR17, GPRIN1, GRM6, H2AC14, H4C15, HLA-F, HOXB8, HS3ST1, HSP90B1, HSPA1A, HSPA6, HTRA3, HYDIN, IDUA, IFI27, IFI44L, IFI6, IFIH1, IGFL2, IL13RA2, IL20, IRF6, KIF14, KLF2, KMT2A, LAMA5, LASP1NB, LDB2, LIMS2, LINGO1, LIPG, LMF1, LNPEP, LOC102724594, LOXL4, LSM12, LXN, LYG2, LYPD1, MATN2, MCM4, MCM6, MMP23B, MSANTD4, MX1, MYBL2, MYCN, MYO1B, MYOZ2, NECTIN4, NHERF2, NIM1K, NKTR, NLGN1, NLRC3, NPAS1, NPIPB15, NRAS, NREP, NRXN1, NSRP1, NXPH3, OAS2, OMD, ORC1, OVGP1, PAK1, PALD1, PBX1, PEG10, PHKA1, PHLDB2, PLEKHD1, PNMA8B, PPP1R16B, PRRX1, PRSS35, PSMB9, PTPN7, RASSF2, RBKS, RCN1, RGCC, RGS4, RGS5, RNF122, RNF152, RNF207, RRM1, SCX, SEMA3B, SERF1B, SFXN1, SLC22A31, SLC29A2, SLC5A3, SMIM11, SMN1, SMO, SPECC1, SPINK5, SPTBN2, SPTBN5, SRCIN1, SSBP2, ST6GALNAC1, SYN2, SYNE1, TACSTD2, TBC1D3L, TDRD9, TFEC, TFPI2, TGFBI, TINAG, TIPE3, TLL1, TMEM238, TNFSF18, TNXB, TRAF1, TRAP1, TRIM36, TRIM74, TSPAN13, TSPAN15, TSPAN18, TUBA1B, TXNIP, TYMP, TYMS, U2AF1, UBE2QL1, VEGFD, VSIR, WDFY4, WDR76, ZMAT1, ZNF107, ZNF234, ZNF441, ZNF467, ZNF470, ZNF605
Column: 18_2025_5814_MOESM1_ESM.xlsx-group2vsgroup1_deg_all-gene_id; 18_2025_5814_MOESM1_ESM.xlsx-group3vsgroup2_deg_all-gene_id

Genes (234): ABCC3, ABHD16A, ABI3BP, ACE, ACOT6, ADAP1, ADCY4, ADGRF5, AGAP5, AIF1L, ALDH1A1, ALDH1B1, AMH, AMPD1, ANKDD1B, ANKRD24, ANKRD36C, APLN, ARG2, ARHGAP19, ARHGAP4, ARID4A, ARL17B, BICRA, BIRC3, BOLA2B, BPGM, BTLA, C4B, CA8, CABLES1, CALHM1, CAMSAP3, CAPZA1, CARD9, CATSPER3, CBS, CCL20, CD34, CEACAM19, CENPE, CGNL1, CHRM2, CHST1, CLCNKB, CLDN11, CLMN, CLN6, CWC22, CXCR4, DBP, DCAKD, DCN, DEPP1, DHCR24, DHCR7, DHFR, DLX3, DNHD1, DST, DUSP2, DYNC2H1, EFCAB6, EIF2S3B, EIF5AL1, EMP2, ERBB4, ERG28, ETV7, EVI2A, EXOC3L2, F11R, F2RL3, FABP4, FADS2, FAM133B, FAM86B2, FBLN5, FBXO2, FGF2, FSCN1, FTCD, GABBR1, GCKR, GNA14, GNPDA1, GOLGA6L9, GPHRB, GPR17, GPRIN1, GRM6, H2AC14, H4C15, HLA-F, HOXB8, HS3ST1, HSP90B1, HSPA1A, HSPA6, HTRA3, HYDIN, IDUA, IFI27, IFI44L, IFI6, IFIH1, IGFL2, IL13RA2, IL20, IRF6, KIF14, KLF2, KMT2A, LAMA5, LASP1NB, LDB2, LIMS2, LINGO1, LIPG, LMF1, LNPEP, LOC102724594, LOXL4, LSM12, LXN, LYG2, LYPD1, MATN2, MCM4, MCM6, MMP23B, MSANTD4, MT-ND6, MX1, MYBL2, MYCN, MYO1B, MYOZ2, NECTIN4, NHERF2, NIM1K, NKTR, NLGN1, NLRC3, NPAS1, NPIPB15, NPIPB3, NRAS, NREP, NRXN1, NSRP1, NXPH3, OAS2, OMD, ORC1, OVGP1, PAK1, PALD1, PBX1, PEG10, PHKA1, PHLDB2, PLEKHD1, PNMA8B, PPP1R16B, PRRX1, PRSS35, PSMB9, PTPN7, RASSF2, RBKS, RCN1, RGCC, RGS4, RGS5, RNF122, RNF152, RNF207, RRM1, SCX, SEMA3B, SERF1B, SFXN1, SLC22A31, SLC29A2, SLC5A3, SMIM11, SMN1, SMO, SPECC1, SPINK5, SPTBN2, SPTBN5, SRCIN1, SSBP2, ST6GALNAC1, SYN2, SYNE1, TACSTD2, TBC1D3L, TDRD9, TFEC, TFPI2, TGFBI, TINAG, TIPE3, TLL1, TMEM238, TNFSF18, TNXB, TRAF1, TRAP1, TRIM36, TRIM74, TSPAN13, TSPAN15, TSPAN18, TUBA1B, TXNIP, TYMP, TYMS, U2AF1, UBE2QL1, VEGFD, VSIR, WDFY4, WDR76, ZMAT1, ZNF107, ZNF234, ZNF441, ZNF467, ZNF470, ZNF605
Column: 18_2025_5814_MOESM1_ESM.xlsx-group2vsgroup1_deg_all-gene_name; 18_2025_5814_MOESM1_ESM.xlsx-group3vsgroup2_deg_all-gene_name

Paper: PMC12378791
